Paper: PMC9598424
Source: Rummagene, which extracts columns of genes from supplementary tables. Genes are given as human symbols even where the study used another organism, and not in the table's order.

Column: Table_1.xlsx-Supplementary_Table_3-Unnamed_5
Caption: Click here for additional data file
Genes (122): SPP1 LCP2 CPB2 AVIL INHBC COL2A1 H1-4 PGLYRP1 PRDX3 EEF1B2 F9 IGFBP4 FGL1 PTX3 C1QTNF3 YWHAZ MFAP5 RAB7A TNFRSF11B CD5L SH3GLB1 PLOD3 CLIC1 FBN1 PSMC3 PON1 YWHAE YWHAB CPA6 CFP JCHAIN ELN ELOB GRHL1 HRG ARHGAP10 HCLS1 PSMB5 LPL CCDC57 IGFBP2 DPY19L3 DUSP3 PSMB1 SLC38A2 FBLN2 COL10A1 SPP2 TUBA4A MPO COL6A3 PXDN YWHAG CP USO1 SDF4 APOA4 SMPDL3B EHD4 GOLGB1 KCTD12 CHI3L1 CROCC CASP3 PTPN22 ITGBL1 RETN LIMS1 VNN1 F13A1 LTBP4 SERPINH1 LGALS3BP WDR1 GOLIM4 HP RAP1B CHGA TINAGL1 ACP1 CAPNS1 TAOK3 GET3 CALM2 FBN2 MYL6 GPX3 PSMB10 MIDEAS LBP LTF TUBB4B SPO11 CALR TNFRSF6B PDGFB PPP1R1B FCN1 YWHAH PRKCSH EIF4G3 COLEC10 SBSN TUBB KCP F12 PLOD1 VIM IGFBP5 P4HA1 MYH7B ADAMDEC1 CLEC3B PSMB8 NCAM1 APOA2 MFAP4 PRDX6 RPS3 EEF1A1 SNCG NCK2

Column: Table_1.xlsx-Supplementary_Table_4-Unnamed_5
Caption: Click here for additional data file
Genes (10): CALR RPS3 HP C1QTNF3 MMP8 ADIPOQ PRDX3 CHI3L1 LTF VNN1
